Paper: PMC6257651
Gene lists read by software from the paper's tables and supplementary files (Rummagene). Names were converted to human gene symbols, whatever the organism studied; row order is not kept.

Column: molecules-15-04294.nxml--Unnamed_0
Caption: < 0.05. The correlation matrix of biological activity with molecular descriptors is presented in **Table 4**  Correlation matrix of biological activity with molecular descriptorsD1D2D3D4D5D6D7D8D9D10D11D12D13D14C1C2C3
Genes (9): C2, MAB21L3, CENPX, DIO2, ACKR2, DIO3, USE1, UBA7, C3
